Paper: PMC13630568
Source: Rummagene, which extracts columns of genes from supplementary tables. Genes are given as human symbols even where the study used another organism, and not in the table's order.

Column: 41590_2026_2655_MOESM5_ESM.xlsx-Fig2c-features_plot
Genes (50): AHI1 AOAH ASPM ATP8B4 BATF CCL5 CD27 CD40LG CD69 CD74 CENPE CENPF CENPP CTLA4 FAM13A FOXP1 FOXP3 GNLY GZMA GZMB HLA-DRA HLA-DRB1 ICOS ID2 IFNG IKZF2 IL17A IL17RB IL2RA INPP4B IRF4 MAML3 MKI67 NKG7 PDE7B POLQ PRF1 RIMS2 RRM2 RTKN2 SFMBT2 THEMIS TIGIT TNF TNFRSF1B TNFSF8 TOP2A TRPS1 TSHZ2 ZEB2

Column: 41590_2026_2655_MOESM6_ESM.xlsx-Fig3b-motif_name
Genes (794): AHR AHRR AIRE ALX1 ALX3 ALX4 AP5Z1 AR ARID2 ARID3A ARID3B ARID3C ARID5A ARID5B ARNT ARNT2 ARX ASCL1 ASCL2 ATF1 ATF2 ATF3 ATF4 ATF5 ATF6 ATF6B ATF7 ATOH1 ATOH7 ATOH8 BACH1 BACH2 BARHL1 BARHL2 BARX1 BARX2 BATF BATF3 BBX BCL11A BCL11B BCL6 BCL6B BHLHA15 BHLHE22 BHLHE23 BHLHE40 BHLHE41 BMAL1 BMAL2 BPTF BRCA1 BSX CBFB CDC5L CDX1 CDX2 CDX4 CEBPA CEBPB CEBPD CEBPE CEBPG CEBPZ CENPB CIC CLOCK CPEB1 CREB1 CREB3 CREB3L1 CREB3L2 CREB3L3 CREB3L4 CREB5 CREM CRX CTCF CTCFL CUX1 CUX2 CXXC1 DBP DBX2 DDIT3 DLX1 DLX2 DLX3 DLX4 DLX5 DLX6 DMBX1 DMRT1 DMRT2 DMRT3 DMRTA2 DMRTC2 DNMT1 DPRX DRGX DUX1 DUX3 DUX4 DUXA E2F1 E2F2 E2F3 E2F4 E2F5 E2F6 E2F7 E2F8 E4F1 EBF1 EGR1 EGR2 EGR3 EGR4 EHF ELF1 ELF2 ELF3 ELF4 ELF5 ELK1 ELK3 ELK4 EMX1 EMX2 EN1 EN2 ENO1 EOMES EP300 EPAS1 ERF ERG ESR1 ESR2 ESRRA ESRRB ESRRG ESX1 ETS1 ETS2 ETV1 ETV2 ETV3 ETV4 ETV5 ETV6 ETV7 EVX1 EVX2 FERD3L FEV FEZF1 FEZF2 FIGLA FLI1 FOS FOSB FOSL1 FOSL2 FOXA1 FOXA2 FOXA3 FOXB1 FOXB2 FOXC1 FOXC2 FOXD1 FOXD2 FOXD3 FOXD4 FOXD4L1 FOXD4L3 FOXD4L4 FOXD4L5 FOXD4L6 FOXE1 FOXE3 FOXF1 FOXF2 FOXG1 FOXH1 FOXI1 FOXI2 FOXJ1 FOXJ2 FOXJ3 FOXK1 FOXK2 FOXL1 FOXL2 FOXM1 FOXN2 FOXN3 FOXO1 FOXO3 FOXO4 FOXO6 FOXP1 FOXP2 FOXP3 FOXP4 FOXQ1 FOXS1 FUBP1 GABPA GATA1 GATA2 GATA3 GATA4 GATA5 GATA6 GBX1 GBX2 GCM1 GCM2 GFI1 GFI1B GLI1 GLI2 GLI3 GLIS1 GLIS2 GLIS3 GMEB1 GMEB2 GRHL1 GSC GSC2 GSX1 GSX2 HAND1 HAND2 HBP1 HDX HES1 HES2 HES4 HES5 HES7 HESX1 HEY1 HEY2 HEYL HHEX HIC1 HIC2 HIF1A HINFP HIVEP1 HIVEP2 HIVEP3 HLF HLTF HLX HMBOX1 HMG20B HMGA1 HMGA2 HMX1 HMX2 HMX3 HNF1A HNF1B HNF4A HNF4G HOMEZ HOXA1 HOXA11 HOXA13 HOXA2 HOXA3 HOXA4 HOXA5 HOXA6 HOXA7 HOXA9 HOXB1 HOXB13 HOXB2 HOXB3 HOXB4 HOXB5 HOXB6 HOXB7 HOXB8 HOXB9 HOXC10 HOXC11 HOXC12 HOXC13 HOXC5 HOXC6 HOXC8 HOXC9 HOXD1 HOXD10 HOXD11 HOXD12 HOXD13 HOXD3 HOXD4 HOXD8 HOXD9 HSF1 HSF2 HSF4 HSFY1 HSFY2 ID1 ID2 ID3 ID4 IKZF1 IKZF4 INSM1 IRF1 IRF2 IRF3 IRF4 IRF5 IRF6 IRF7 IRF8 IRF9 IRX1 IRX2 IRX3 IRX4 IRX5 IRX6 ISL1 ISL2 ISX JDP2 JUN JUNB JUND KDM2B KLF1 KLF10 KLF11 KLF12 KLF13 KLF14 KLF15 KLF16 KLF2 KLF3 KLF4 KLF5 KLF6 KLF7 KLF8 KLF9 KMT2A LBX1 LBX2 LCOR LEF1 LHX1 LHX2 LHX3 LHX4 LHX5 LHX6 LHX8 LHX9 LIN54 LMO2 LMX1A LMX1B LYL1 MAF MAFA MAFB MAFF MAFG MAFK MAX MAZ MBD2 MECOM MECP2 MEF2A MEF2B MEF2C MEF2D MEIS1 MEIS2 MEIS3 MEOX1 MEOX2 MESP1 MESP2 MGA MITF MIXL1 MLX MLXIP MLXIPL MNT MNX1 MSC MSX1 MSX2 MTF1 MXI1 MYB MYBL1 MYBL2 MYC MYCL MYCN MYF5 MYF6 MYOD1 MYOG MYPOP MYRF MZF1 NAIF1 NANOG NEUROD1 NEUROD2 NEUROD4 NEUROD6 NEUROG1 NEUROG2 NEUROG3 NFAT5 NFATC1 NFATC2 NFATC3 NFATC4 NFE2 NFE2L1 NFE2L2 NFE2L3 NFIA NFIB NFIC NFIL3 NFIX NFKB1 NFKB2 NFYA NFYB NFYC NHLH1 NHLH2 NKX1-2 NOBOX NOTO NPAS1 NPAS2 NPAS3 NPAS4 NR0B1 NR1D1 NR1D2 NR1H2 NR1H3 NR1H4 NR1I2 NR1I3 NR2C1 NR2C2 NR2E1 NR2E3 NR2F1 NR2F2 NR2F6 NR3C1 NR3C2 NR4A1 NR4A2 NR4A3 NR5A1 NR5A2 NR6A1 NRF1 NRL OLIG1 OLIG2 OLIG3 ONECUT1 ONECUT2 ONECUT3 OSR1 OSR2 OTP OTX1 OTX2 OVOL1 PATZ1 PAX1 PAX2 PAX3 PAX4 PAX5 PAX6 PAX7 PAX8 PAX9 PBX1 PBX2 PBX3 PBX4 PDX1 PGR PHOX2A PHOX2B PITX1 PITX2 PITX3 PKNOX1 PKNOX2 PLAG1 PLAGL1 POU1F1 POU2F1 POU2F2 POU2F3 POU3F1 POU3F2 POU3F3 POU3F4 POU4F1 POU4F2 POU4F3 POU5F1 POU5F1B POU6F1 POU6F2 PPARA PPARD PPARG PRDM1 PRDM16 PRDM4 PROP1 PROX1 PRRX1 PRRX2 PTF1A PURA RARA RARB RARG RAX RAX2 RBPJ REL RELA RELB REST RFX1 RFX2 RFX3 RFX4 RFX5 RFX6 RFX7 RFX8 RHOXF1 RORA RORB RORC RREB1 RUNX1 RUNX2 RUNX3 RXRA RXRB RXRG SCRT1 SCRT2 SCX SHOX SHOX2 SIM1 SIM2 SIX1 SIX2 SIX3 SIX4 SIX5 SIX6 SMAD1 SMAD2 SMAD3 SMAD4 SMAD5 SMAD9 SMARCC1 SMARCC2 SNAI1 SNAI2 SNAI3 SOHLH2 SOX1 SOX10 SOX11 SOX12 SOX13 SOX14 SOX15 SOX17 SOX18 SOX2 SOX21 SOX3 SOX30 SOX4 SOX5 SOX6 SOX7 SOX8 SOX9 SP1 SP2 SP3 SP4 SP5 SP6 SP7 SP8 SP9 SPDEF SPI1 SPIB SPIC SPZ1 SREBF1 SREBF2 SRF SRY STAT1 STAT2 STAT3 STAT4 STAT5A STAT5B STAT6 TAL1 TAL2 TBP TBPL2 TBR1 TBX1 TBX10 TBX15 TBX18 TBX19 TBX2 TBX20 TBX21 TBX22 TBX3 TBX4 TBX5 TBXT TCF12 TCF15 TCF21 TCF23 TCF3 TCF4 TCF7 TCF7L1 TCF7L2 TCFL5 TEAD1 TEAD3 TEAD4 TEF TERF2 TET1 TFAP2A TFAP2B TFAP2C TFAP2D TFAP2E TFAP4 TFCP2 TFCP2L1 TFDP1 TFDP2 TFDP3 TFE3 TFEB TFEC TGIF1 TGIF2 TGIF2LX TGIF2LY THAP1 THAP12 THRA THRB TLX1 TLX2 TLX3 TOPORS TP53 TP63 TP73 TWIST1 TWIST2 UBP1 UNCX USF1 USF2 VAX1 VAX2 VDR VENTX VSX1 VSX2 VTN WT1 XBP1 YBX1 YBX2 YBX3 YY1 YY2 ZBED1 ZBTB1 ZBTB12 ZBTB14 ZBTB18 ZBTB3 ZBTB33 ZBTB4 ZBTB42 ZBTB47 ZBTB49 ZBTB6 ZBTB7A ZBTB7B ZBTB7C ZEB1 ZFHX2 ZFHX3 ZFP42 ZFX ZFY ZHX1 ZIC1 ZIC2 ZIC3 ZIC4 ZIC5 ZKSCAN1 ZKSCAN3 ZKSCAN4 ZNF143 ZNF148 ZNF202 ZNF219 ZNF232 ZNF263 ZNF274 ZNF281 ZNF282 ZNF32 ZNF333 ZNF35 ZNF350 ZNF354C ZNF384 ZNF410 ZNF423 ZNF524 ZNF589 ZNF652 ZNF683 ZNF691 ZNF713 ZNF740 ZNF75A ZNF75D ZNF76 ZNF784 ZSCAN10 ZSCAN16 ZSCAN26 ZSCAN4

Column: 41590_2026_2655_MOESM9_ESM.xlsx-Fig6a-tf_name
Genes (39): ASCL1 BACH1 BACH2 CTCF DMRTA1 EHF ELF1 ELF3 ETV1 FOS FOSL1 FOSL2 IKZF1 INSM1 IRF7 JDP2 JUNB JUND NFE2 NFYB NR6A1 PBX3 POU6F2 PRDM13 PRDM9 RARA REST RREB1 RUNX3 SCAND3 ZFP42 ZNF175 ZNF184 ZNF213 ZNF24 ZNF324 ZNF347 ZNF470 ZNF836

Column: 41590_2026_2655_MOESM9_ESM.xlsx-Fig6a-lead_tf_name
Genes (24): ASCL1 CTCF DMRTA1 EHF FOSL2 IKZF1 INSM1 IRF7 NFYB NR6A1 PBX3 POU6F2 PRDM13 PRDM9 REST RREB1 RUNX3 SCAND3 ZFP42 ZNF175 ZNF184 ZNF213 ZNF24 ZNF324

Column: 41590_2026_2655_MOESM18_ESM.xlsx-ExtFig8-motif_name
Genes (748): ALX3 ARGFX ARNT2 ASCL1 ATF2 ATF3 ATF4 ATF6 ATF7 ATOH7 BACH1 BACH2 BARHL1 BARHL2 BARX1 BARX2 BATF BATF3 BCL11A BCL6 BCL6B BHLHA15 BHLHE22 BHLHE23 BHLHE40 BHLHE41 BNC2 BSX CASZ1 CDX1 CDX2 CDX4 CEBPA CEBPB CEBPD CEBPE CEBPG CGGBP1 CLOCK CREB1 CREB3 CREB3L1 CREB3L3 CREB3L4 CREM CTCF CTCFL CUX1 CUX2 DBP DLX1 DLX6 DMRT3 DMRTA1 DMRTA2 DMRTC2 DMTF1 DNTTIP1 DPRX DRGX DUX4 DUXA E2F1 E2F2 E2F3 E2F4 E2F6 E2F7 E2F8 EBF1 EBF3 EGR1 EGR2 EGR3 EGR4 EHF ELF1 ELF2 ELF3 ELF4 ELK1 ELK3 ELK4 EMX1 EMX2 EN1 EN2 EOMES EPAS1 ERF ESR1 ESR2 ESRRA ESRRB ESX1 ETS1 ETS2 ETV1 ETV2 ETV3 ETV4 ETV5 ETV6 ETV7 EVX1 EVX2 FERD3L FEV FEZF2 FIGLA FIZ1 FLI1 FLYWCH1 FOS FOSL1 FOSL2 FOXA1 FOXA2 FOXA3 FOXB1 FOXC1 FOXC2 FOXD1 FOXD2 FOXD3 FOXE1 FOXF2 FOXG1 FOXH1 FOXI1 FOXK1 FOXK2 FOXL1 FOXM1 FOXN3 FOXO4 FOXO6 FOXP1 FOXP2 FOXP3 FOXP4 FOXS1 GABPA GATA1 GATA2 GATA4 GATA5 GATA6 GBX1 GBX2 GCM1 GCM2 GFI1 GLI3 GLIS1 GLIS2 GLIS3 GMEB2 GRHL1 GRHL2 GSC GSC2 GSX1 GSX2 HAND2 HELT HES1 HES2 HES5 HES6 HES7 HESX1 HEY1 HEY2 HIC2 HIF1A HIF3A HINFP HLF HMBOX1 HNF1A HNF1B HNF4A HNF4G HOMEZ HOXA1 HOXA10 HOXA2 HOXA3 HOXA4 HOXA5 HOXA6 HOXA7 HOXA9 HOXB1 HOXB13 HOXB2 HOXB3 HOXB4 HOXB5 HOXB6 HOXB7 HOXB8 HOXB9 HOXC10 HOXC11 HOXC12 HOXC13 HOXC4 HOXC8 HOXC9 HOXD1 HOXD10 HOXD11 HOXD12 HOXD3 HOXD4 HOXD8 HOXD9 HSF1 HSF2 HSF4 HSF5 IKZF1 IKZF2 INSM1 IRF2 IRF3 IRF4 IRF5 IRF6 IRF7 IRF8 IRF9 IRX1 IRX2 IRX5 ISL2 ISX JDP2 JUN JUNB JUND KLF1 KLF10 KLF11 KLF12 KLF13 KLF14 KLF15 KLF16 KLF17 KLF2 KLF3 KLF4 KLF5 KLF6 KLF7 KLF8 KLF9 LBX1 LBX2 LEUTX LHX2 LHX5 LHX6 LHX9 LIN54 LMX1A LMX1B MAF MAFA MAFF MAFK MAX MAZ MEF2A MEF2B MEF2C MEF2D MEIS1 MEIS2 MEIS3 MEOX1 MEOX2 MGA MITF MIXL1 MKX MLX MLXIPL MNT MNX1 MSANTD1 MSANTD3 MSANTD4 MSC MSX1 MSX2 MTF1 MXI1 MYB MYBL1 MYBL2 MYC MYCN MYF5 MYF6 MYOD1 MYOG MYPOP MYT1 MYT1L MZF1 NACC2 NEUROD1 NEUROG1 NEUROG2 NFATC3 NFATC4 NFE2 NFIA NFIB NFIC NFIL3 NFIX NFKB1 NFKB2 NFYA NFYB NFYC NHLH1 NHLH2 NKX2-2 NKX2-3 NKX2-4 NKX2-5 NKX2-8 NKX6-1 NKX6-2 NKX6-3 NOTO NPAS3 NR1D1 NR1D2 NR1I2 NR1I3 NR2C1 NR2C2 NR2F1 NR2F2 NR2F6 NR3C1 NR3C2 NR4A1 NR4A2 NR6A1 NRL OLIG1 OLIG2 OLIG3 ONECUT1 ONECUT2 ONECUT3 OSR1 OSR2 OTX1 OTX2 OVOL1 OVOL2 PATZ1 PAX1 PAX2 PAX3 PAX4 PAX5 PAX6 PAX8 PAX9 PBX1 PBX2 PBX3 PDX1 PGR PHOX2A PHOX2B PITX1 PITX2 PITX3 PKNOX1 PKNOX2 PLAG1 PLAGL2 POGK POU1F1 POU2F1 POU2F2 POU2F3 POU3F1 POU3F2 POU3F3 POU3F4 POU4F1 POU4F2 POU4F3 POU5F1 POU5F1B POU6F1 POU6F2 PPARD PPARG PRDM1 PRDM13 PRDM9 PROP1 PROX1 PRRX1 PRRX2 RARA RARB RARG RAX RAX2 RBPJ REL RELA RELB REST RFX1 RFX2 RFX3 RFX4 RFX5 RFX7 RHOXF1 RORA RORB RORC RREB1 RUNX2 RUNX3 RXRB RXRG SALL3 SATB1 SCAND3 SCRT1 SCRT2 SHOX SIX1 SIX2 SLC2A4RG SMAD2 SMAD3 SMAD5 SNAI1 SNAI2 SNAI3 SOHLH2 SOX10 SOX12 SOX13 SOX14 SOX15 SOX18 SOX2 SOX21 SOX30 SOX4 SOX8 SOX9 SP1 SP140L SP2 SP3 SP4 SP5 SP8 SP9 SPDEF SPIB SPIC SREBF1 SREBF2 SRF SRY STAT1 STAT3 TBP TBR1 TBX1 TBX15 TBX18 TBX19 TBX2 TBX20 TBX21 TBX3 TBX4 TBX5 TBXT TCF12 TCF21 TCF3 TCF4 TCF7 TCF7L1 TCF7L2 TCFL5 TEAD1 TEAD2 TEAD3 TEAD4 TEF TFAP2A TFAP2B TFAP2C TFAP2E TFAP4 TFCP2 TFDP1 TFE3 TFEB TFEC TGIF1 TGIF2 TGIF2LX TGIF2LY THAP1 THRA THRB TIGD3 TIGD4 TIGD5 TIGD7 TLX2 TLX3 TP53 TP63 TP73 TPRX1 TRPS1 TWIST1 UNCX USF1 USF2 USF3 VAX1 VAX2 VENTX VEZF1 VSX1 VSX2 XBP1 YY2 ZBED1 ZBED11 ZBED2 ZBED4 ZBED5 ZBTB11 ZBTB12 ZBTB14 ZBTB17 ZBTB18 ZBTB21 ZBTB24 ZBTB26 ZBTB32 ZBTB33 ZBTB35 ZBTB40 ZBTB41 ZBTB47 ZBTB48 ZBTB5 ZBTB6 ZBTB7A ZBTB7B ZBTB7C ZBTB8A ZBTB8B ZEB1 ZEB2 ZFP14 ZFP28 ZFP3 ZFP42 ZFP57 ZFTA ZGLP1 ZIC1 ZIC4 ZIC5 ZIM3 ZKSCAN1 ZKSCAN3 ZKSCAN4 ZKSCAN5 ZNF121 ZNF134 ZNF135 ZNF136 ZNF140 ZNF142 ZNF143 ZNF146 ZNF148 ZNF157 ZNF16 ZNF175 ZNF18 ZNF184 ZNF189 ZNF20 ZNF211 ZNF213 ZNF214 ZNF215 ZNF226 ZNF234 ZNF24 ZNF250 ZNF251 ZNF257 ZNF260 ZNF263 ZNF274 ZNF275 ZNF281 ZNF282 ZNF317 ZNF320 ZNF322 ZNF324 ZNF331 ZNF335 ZNF341 ZNF343 ZNF347 ZNF35 ZNF354A ZNF354C ZNF362 ZNF367 ZNF382 ZNF384 ZNF395 ZNF407 ZNF410 ZNF416 ZNF417 ZNF418 ZNF423 ZNF43 ZNF436 ZNF449 ZNF454 ZNF460 ZNF470 ZNF471 ZNF490 ZNF493 ZNF497 ZNF500 ZNF510 ZNF518B ZNF524 ZNF528 ZNF530 ZNF536 ZNF547 ZNF549 ZNF551 ZNF558 ZNF568 ZNF57 ZNF574 ZNF582 ZNF596 ZNF606 ZNF610 ZNF623 ZNF648 ZNF652 ZNF66 ZNF667 ZNF669 ZNF672 ZNF675 ZNF676 ZNF677 ZNF678 ZNF680 ZNF682 ZNF683 ZNF684 ZNF689 ZNF692 ZNF696 ZNF699 ZNF70 ZNF700 ZNF701 ZNF707 ZNF708 ZNF721 ZNF724 ZNF726 ZNF728 ZNF732 ZNF740 ZNF746 ZNF75A ZNF75D ZNF76 ZNF766 ZNF768 ZNF770 ZNF772 ZNF773 ZNF775 ZNF780B ZNF784 ZNF8 ZNF800 ZNF814 ZNF816 ZNF827 ZNF831 ZNF836 ZNF841 ZNF85 ZNF850 ZNF853 ZNF865 ZNF878 ZNF93 ZSCAN16 ZSCAN2 ZSCAN21 ZSCAN25 ZSCAN29 ZSCAN31 ZSCAN4 ZXDA ZXDB ZXDC
